Paper: PMC10250536
Gene lists read by software from the paper's tables and supplementary files (Rummagene). Names were converted to human gene symbols, whatever the organism studied; row order is not kept.

Column: 41467_2023_39160_MOESM14_ESM.xlsx-Figure_6e-Unnamed_1; 41467_2023_39160_MOESM8_ESM.xlsx-proteinGroups_comparisons-GN
Caption: Source Data
Genes (689): ABCD3, ABCF2, ABT1, ACAA2, ACACA, ACACB, ACADM, ACAT1, ACLY, ACSL3, ACTA1, ACTB, ACTN4, ADAR, ADARB1, AHNAK, AIFM1, AK2, AKAP8, AKAP8L, ALDH18A1, ALDOA, ALPP, ALYREF, ANKRD17, ANXA1, ANXA2, ANXA5, AP2A2, AP2M1, ARG1, ARGLU1, ARL6IP4, ASNS, ASPH, ASS1, ATAD3A, ATP1A1, ATP2A2, ATP5F1A, ATP5F1B, ATP5F1C, ATP5IF1, ATP5ME, ATP5MF, ATP5PB, ATP5PD, ATP5PF, ATP5PO, BAG2, BASP1, BCLAF1, BIRC6, BSG, BTF3, BYSL, C11orf98, C1orf35, CAD, CALR, CALU, CANX, CAVIN1, CAVIN3, CBX3, CBX5, CCAR2, CCDC124, CCDC86, CCT2, CCT3, CCT4, CCT5, CCT6A, CCT7, CCT8, CDC42, CDC5L, CDK11B, CENPE, CFL1, CHAMP1, CHCHD3, CHD4, CHERP, CHTOP, CKAP4, CLTC, CNBP, CNTRL, COLGALT1, COPA, COPB1, COX5A, COX5B, COXFA4, CPS1, CPSF6, CPSF7, CPT1A, CRIP1, CRIPT, CSDE1, CSE1L, CSRP1, CSTF1, CTPS1, CUL4A, CYC1, CYP1B1, DAXX, DAZAP1, DBR1, DBT, DCAF13, DCD, DDB1, DDX1, DDX17, DDX21, DDX27, DDX39A, DDX3X, DDX46, DDX47, DDX5, DDX56, DDX6, DEK, DHX15, DHX9, DIMT1, DKC1, DLAT, DLD, DLST, DNAH8, DNAJA1, DNPEP, DRG1, DSG1, DYNC1H1, EDF1, EEF1D, EEF1G, EEF2, EEFSEC, EFTUD2, EIF1AX, EIF2AK2, EIF2S1, EIF2S2, EIF2S3, EIF3A, EIF3B, EIF3C, EIF3D, EIF3E, EIF3F, EIF3G, EIF3H, EIF3I, EIF3K, EIF3L, EIF4A1, EIF4B, EIF4G1, EIF5A, EIF5B, EIF6, ELAVL1, ENO1, EPRS1, ERAL1, ERI1, ESYT2, ETFA, FAM120A, FARSA, FASN, FAU, FBL, FLG2, FLNA, FLNC, FUBP1, G3BP1, G3BP2, GADD45GIP1, GANAB, GAPDH, GAR1, GCN1, GEMIN5, GFPT1, GNB1, GNB2, GNL1, GNL2, GNL3, GNL3L, GPI, GRSF1, GTF2I, GTF3C1, GTF3C3, GTF3C5, GTPBP1, GTPBP10, GTPBP2, GTPBP4, GTPBP8, GYS1, H1-1, H1-10, H1-4, H1-5, H2AC14, H2AC6, H2AZ2, H2BC13, H2BC21, H3C1, H4C1, HADHA, HADHB, HBS1L, HDAC2, HDGF, HDLBP, HEXIM1, HINT1, HLA-C, HMGA1, HMGB1, HMGB2, HMGN1, HMGN2, HMGN3, HMGN4, HNRNPA0, HNRNPA1, HNRNPA2B1, HNRNPA3, HNRNPAB, HNRNPC, HNRNPD, HNRNPDL, HNRNPF, HNRNPH1, HNRNPH2, HNRNPH3, HNRNPK, HNRNPL, HNRNPLL, HNRNPM, HNRNPR, HNRNPU, HNRNPUL1, HNRNPUL2, HRNR, HSP90AA1, HSP90AB1, HSP90B1, HSPA1A, HSPA5, HSPA8, HSPA9, HSPB1, HSPD1, HSPE1, HUWE1, IARS1, IGF2BP1, IGF2BP2, IGF2BP3, ILF2, ILF3, IPO7, IQGAP1, JPT1, JUP, KARS1, KCMF1, KPNA2, KPNB1, LARP1, LARS1, LASP1, LBR, LDHA, LDHB, LGALS1, LIMA1, LLGL1, LLPH, LMNA, LMNB1, LRPPRC, LRRC59, LSG1, LTV1, LUC7L2, LUC7L3, MACROH2A1, MAGEB2, MAGED2, MAP7, MARS1, MAT2A, MATR3, MCCC1, MCCC2, MCM2, MCM3, MCM4, MCM5, MCM7, MDH2, ME2, MFAP1, MICU2, MIF, MOGS, MRPL11, MRPL15, MRPL17, MRPL18, MRPL2, MRPL23, MRPL27, MRPL28, MRPL37, MRPL39, MRPL4, MRPL45, MRPL46, MRPL50, MRPS11, MRPS30, MRPS9, MSH2, MSH6, MSN, MT-CO2, MTG1, MTHFD1, MTREX, MYH9, MYL12A, MYL6, NACA, NAMPT, NAP1L1, NCBP1, NDUFA13, NDUFS6, NELFE, NFIA, NIFK, NIPSNAP1, NIPSNAP2, NONO, NOP16, NOP56, NOP58, NOP9, NPM1, NSUN2, NUCLEOLIN, NUDT21, NUP214, NXF1, OGDH, P4HB, PABPC1, PABPC4, PABPN1, PARK7, PC, PCBP1, PCBP2, PCCA, PCCB, PCK2, PCNA, PDAP1, PDCD5, PDHA1, PDHB, PDHX, PDIA3, PDIA6, PDLIM5, PES1, PFKP, PFN1, PGAM1, PGK1, PGRMC1, PHB1, PHB2, PHF5A, PHGDH, PIP5K1A, PKM, PLK1, PLOD1, PLOD3, POLR1A, POLR1B, POLR1C, POLR2A, POLR2B, POLR2C, POLR2E, POLR2H, POLR2I, POLR2L, POLR3K, POP1, PPIA, PPIB, PPIL4, PQBP1, PRDX1, PRDX2, PRDX3, PRDX6, PRKCI, PRKDC, PRKRA, PRMT1, PRPF19, PRPF3, PRPF40A, PSMB4, PSMC2, PSMC3, PSMC5, PTBP1, PTGES3, PTPRS, PUF60, PUS7, PXN, PYCR1, RAB11A, RACK1, RALY, RAN, RANBP2, RAP1B, RARS1, RBBP4, RBBP7, RBM14, RBM19, RBM22, RBM26, RBM39, RBM47, RBMX, RCC2, RDH13, RDX, RHOA, RNASEH1, RNPS1, RPL10, RPL10A, RPL11, RPL12, RPL13, RPL13A, RPL14, RPL15, RPL17, RPL18, RPL18A, RPL19, RPL21, RPL22, RPL23, RPL23A, RPL24, RPL26, RPL27, RPL27A, RPL28, RPL29, RPL3, RPL30, RPL31, RPL32, RPL34, RPL35, RPL35A, RPL36, RPL36AL, RPL37A, RPL38, RPL4, RPL5, RPL6, RPL7, RPL7A, RPL8, RPL9, RPLP0, RPLP1, RPLP2, RPN1, RPP30, RPS10, RPS11, RPS12, RPS13, RPS14, RPS15, RPS15A, RPS16, RPS17, RPS18, RPS19, RPS2, RPS20, RPS21, RPS23, RPS24, RPS25, RPS26, RPS27, RPS27A, RPS28, RPS29, RPS3, RPS3A, RPS4X, RPS5, RPS6, RPS7, RPS8, RPS9, RPSA, RRP1, RRP12, RSL1D1, RSRC1, RSRC2, RTCB, RTRAF, RUVBL1, RUVBL2, S100A11, S100A8, S100A9, SAFB, SARNP, SART3, SEC22B, SEC61A1, SERPINH1, SET, SF3B1, SF3B2, SF3B3, SF3B4, SF3B6, SFPQ, SFXN1, SHMT1, SHMT2, SLC1A5, SLC25A3, SLC25A5, SLC25A6, SLC3A2, SLC7A5, SLIRP, SMARCA5, SND1, SNRNP200, SNRNP27, SNRNP70, SNRPA, SNRPB, SNRPC, SNRPD1, SNRPD2, SNRPD3, SNRPF, SON, SQSTM1, SREK1, SRP14, SRP54, SRP68, SRP9, SRPK1, SRPK2, SRRM2, SRSF1, SRSF10, SRSF11, SRSF2, SRSF3, SRSF5, SRSF6, SRSF7, SRSF9, SSB, SSBP1, SSRP1, STOML2, STRAP, STRBP, SUB1, SURF6, SYNCRIP, TAF15, TAGLN2, TARDBP, TCOF1, TCP1, TECR, TES, TEX10, TFAM, TFB1M, TFRC, THRAP3, TKT, TMSB10, TPI1, TPM3, TRA2B, TRIM28, TRIM33, TRMT112, TSEN2, TSLIG2, TSLIG3B, TSR1, TUBA1B, TUBA1C, TUBA4A, TUBB, TUBB4A, TUBB4B, TUBB6, TUBB8, TUFM, TXN, U2AF1, U2AF2, U2SURP, UBA1, UBA52, UBR4, UBR5, UQCRC1, UQCRC2, UQCRH, USP7, UTP14A, VAPA, VDAC1, VDAC2, VPS4A, WBP11, XIAP, XRCC5, XRCC6, YBX1, YBX3, YWHAB, YWHAE, YWHAG, YWHAQ, YWHAZ, ZC3H15, ZCCHC8, ZFR, ZNF281, ZNF326, ZNF787, ZRANB2, ZYX

Column: 41467_2023_39160_MOESM14_ESM.xlsx-Figure_6f-Unnamed_1
Caption: Source Data
Genes (22): ANKRD17, BCLAF1, CKAP4, CPSF7, CSE1L, GTF3C1, HNRNPA0, LGALS1, MFAP1, NCBP1, NPM1, NXF1, POLR2B, POLR2E, PQBP1, PSMC3, PTBP1, RBM26, RSRC1, SREK1, TAF15, YWHAZ

Column: 41467_2023_39160_MOESM12_ESM.txt--Experiment_target
Caption: The window spanning 300 bp around Mut1a and Mut1b (hg1**9**)  Supplementary Data 9
Genes (150): AARS1, AATF, ABCF1, AGGF1, AKAP1, AKAP8L, APOBEC3C, AQR, BCCIP, BCLAF1, BUD13, CDC40, CPEB4, CPSF6, CSTF2, CSTF2T, DDX21, DDX24, DDX3X, DDX42, DDX51, DDX52, DDX55, DDX59, DDX6, DGCR8, DHX30, DKC1, DROSHA, EFTUD2, EIF3D, EIF3G, EIF3H, EIF4G2, EWSR1, EXOSC5, FAM120A, FASTKD2, FASTKD4, FKBP4, FMR1, FTO, FUBP3, FUS, FXR1, FXR2, G3BP1, GEMIN5, GNL3, GPKOW, GRSF1, GRWD1, GTF2F1, HLTF, HNRNPA1, HNRNPC, HNRNPK, HNRNPL, HNRNPM, HNRNPU, HNRNPUL1, IGF2BP1, IGF2BP2, IGF2BP3, ILF3, KHDRBS1, KHSRP, LARP4, LARP7, LIN28B, LSM11, MATR3, METAP2, MTPAP, NCBP2, NIP7, NIPBL, NKRF, NOL12, NOLC1, NONO, NPM1, NSUN2, PABPC4, PABPN1, PCBP1, PCBP2, PHF6, POLR2G, PPIG, PPIL4, PRPF4, PRPF8, PTBP1, PUM1, PUM2, PUS1, QKI, RBFOX2, RBM15, RBM22, RBM5, RO60, RPS11, RPS3, SAFB, SAFB2, SBDS, SDAD1, SERBP1, SF3A3, SF3B1, SF3B4, SFPQ, SLBP, SLTM, SMNDC1, SND1, SRSF1, SRSF7, SRSF9, SSB, STAU2, SUB1, SUGP2, SUPV3L1, TAF15, TARDBP, TIA1, TIAL1, TRA2A, U2AF1, U2AF2, UCHL5, UPF1, UTP18, UTP3, WDR3, WDR43, WRN, XPO5, XRCC6, XRN2, YBX3, YWHAG, ZC3H11A, ZC3H8, ZNF622, ZNF800, ZRANB2

Column: 41467_2023_39160_MOESM8_ESM.xlsx-proteinGroups_cleaned-GN
Caption: a hypergeometric test was applied to the background of all nuclear proteins (n = 67**5**)  Supplementary Data 5
Genes (707): ABCD3, ABCF2, ABT1, ACAA2, ACACA, ACACB, ACADM, ACAT1, ACLY, ACSL3, ACTA1, ACTB, ACTN4, ADAR, ADARB1, AHNAK, AIFM1, AK2, AKAP8, AKAP8L, ALB, ALDH18A1, ALDOA, ALPP, ALYREF, ANKRD17, ANXA1, ANXA2, ANXA5, AP2A2, AP2M1, ARG1, ARGLU1, ARL6IP4, ASNS, ASPH, ASS1, ATAD3A, ATP1A1, ATP2A2, ATP5F1A, ATP5F1B, ATP5F1C, ATP5IF1, ATP5ME, ATP5MF, ATP5PB, ATP5PD, ATP5PF, ATP5PO, BAG2, BASP1, BCLAF1, BIRC6, BSG, BTF3, BYSL, C11orf98, C1orf35, CAD, CALR, CALU, CANX, CAVIN1, CAVIN3, CBX3, CBX5, CCAR2, CCDC124, CCDC86, CCT2, CCT3, CCT4, CCT5, CCT6A, CCT7, CCT8, CDC42, CDC5L, CDK11B, CENPE, CFL1, CHAMP1, CHCHD3, CHD4, CHERP, CHTOP, CKAP4, CLTC, CNBP, CNTRL, COLGALT1, COPA, COPB1, COX5A, COX5B, COXFA4, CPS1, CPSF6, CPSF7, CPT1A, CRIP1, CRIPT, CSDE1, CSE1L, CSN1S1, CSRP1, CSTF1, CTPS1, CUL4A, CYC1, CYP1B1, DAXX, DAZAP1, DBR1, DBT, DCAF13, DCD, DDB1, DDX1, DDX17, DDX21, DDX27, DDX39A, DDX3X, DDX46, DDX47, DDX5, DDX56, DDX6, DEK, DHX15, DHX9, DIMT1, DKC1, DLAT, DLD, DLST, DNAH8, DNAJA1, DNPEP, DRG1, DSG1, DSP, DYNC1H1, EDF1, EEF1D, EEF1G, EEF2, EEFSEC, EFTUD2, EIF1AX, EIF2AK2, EIF2S1, EIF2S2, EIF2S3, EIF3A, EIF3B, EIF3C, EIF3D, EIF3E, EIF3F, EIF3G, EIF3H, EIF3I, EIF3K, EIF3L, EIF4A1, EIF4B, EIF4G1, EIF5A, EIF5B, EIF6, ELAVL1, ENO1, EPRS1, ERAL1, ERI1, ESYT2, ETFA, FAM120A, FARSA, FASN, FAU, FBL, FLG2, FLNA, FLNC, FUBP1, G3BP1, G3BP2, GADD45GIP1, GANAB, GAPDH, GAR1, GCN1, GEMIN5, GFPT1, GNB1, GNB2, GNL1, GNL2, GNL3, GNL3L, GPI, GRSF1, GTF2I, GTF3C1, GTF3C3, GTF3C5, GTPBP1, GTPBP10, GTPBP2, GTPBP4, GTPBP8, GYS1, H1-1, H1-10, H1-4, H1-5, H2AC14, H2AC6, H2AZ2, H2BC13, H2BC21, H3C1, H4C1, HADHA, HADHB, HBS1L, HDAC2, HDGF, HDLBP, HEXIM1, HINT1, HLA-C, HMGA1, HMGB1, HMGB2, HMGN1, HMGN2, HMGN3, HMGN4, HNRNPA0, HNRNPA1, HNRNPA2B1, HNRNPA3, HNRNPAB, HNRNPC, HNRNPD, HNRNPDL, HNRNPF, HNRNPH1, HNRNPH2, HNRNPH3, HNRNPK, HNRNPL, HNRNPLL, HNRNPM, HNRNPR, HNRNPU, HNRNPUL1, HNRNPUL2, HRNR, HSP90AA1, HSP90AB1, HSP90B1, HSPA1A, HSPA5, HSPA8, HSPA9, HSPB1, HSPD1, HSPE1, HUWE1, IARS1, IGF2BP1, IGF2BP2, IGF2BP3, ILF2, ILF3, IPO7, IQGAP1, JPT1, JUP, KARS1, KCMF1, KPNA2, KPNB1, KRT1, KRT10, KRT14, KRT16, KRT18, KRT2, KRT5, KRT6A, KRT6C, KRT77, KRT78, KRT8, KRT9, LARP1, LARS1, LASP1, LBR, LDHA, LDHB, LGALS1, LIMA1, LLGL1, LLPH, LMNA, LMNB1, LRPPRC, LRRC59, LSG1, LTV1, LUC7L2, LUC7L3, LYZ, MACROH2A1, MAGEB2, MAGED2, MAP7, MARS1, MAT2A, MATR3, MCCC1, MCCC2, MCM2, MCM3, MCM4, MCM5, MCM7, MDH2, ME2, MFAP1, MICU2, MIF, MOGS, MRPL11, MRPL15, MRPL17, MRPL18, MRPL2, MRPL23, MRPL27, MRPL28, MRPL37, MRPL39, MRPL4, MRPL45, MRPL46, MRPL50, MRPS11, MRPS30, MRPS9, MSH2, MSH6, MSN, MT-CO2, MTG1, MTHFD1, MTREX, MYH9, MYL12A, MYL6, NACA, NAMPT, NAP1L1, NCBP1, NDUFA13, NDUFS6, NELFE, NFIA, NIFK, NIPSNAP1, NIPSNAP2, NONO, NOP16, NOP56, NOP58, NOP9, NPM1, NSUN2, NUCLEOLIN, NUDT21, NUP214, NXF1, OGDH, P4HB, PABPC1, PABPC4, PABPN1, PARK7, PC, PCBP1, PCBP2, PCCA, PCCB, PCK2, PCNA, PDAP1, PDCD5, PDHA1, PDHB, PDHX, PDIA3, PDIA6, PDLIM5, PES1, PFKP, PFN1, PGAM1, PGK1, PGRMC1, PHB1, PHB2, PHF5A, PHGDH, PIP5K1A, PKM, PLK1, PLOD1, PLOD3, POLR1A, POLR1B, POLR1C, POLR2A, POLR2B, POLR2C, POLR2E, POLR2H, POLR2I, POLR2L, POLR3K, POP1, PPIA, PPIB, PPIL4, PQBP1, PRDX1, PRDX2, PRDX3, PRDX6, PRKCI, PRKDC, PRKRA, PRMT1, PRPF19, PRPF3, PRPF40A, PSMB4, PSMC2, PSMC3, PSMC5, PTBP1, PTGES3, PTPRS, PUF60, PUS7, PXN, PYCR1, RAB11A, RACK1, RALY, RAN, RANBP2, RAP1B, RARS1, RBBP4, RBBP7, RBM14, RBM19, RBM22, RBM26, RBM39, RBM47, RBMX, RCC2, RDH13, RDX, RHOA, RNASEH1, RNPS1, RPL10, RPL10A, RPL11, RPL12, RPL13, RPL13A, RPL14, RPL15, RPL17, RPL18, RPL18A, RPL19, RPL21, RPL22, RPL23, RPL23A, RPL24, RPL26, RPL27, RPL27A, RPL28, RPL29, RPL3, RPL30, RPL31, RPL32, RPL34, RPL35, RPL35A, RPL36, RPL36AL, RPL37A, RPL38, RPL4, RPL5, RPL6, RPL7, RPL7A, RPL8, RPL9, RPLP0, RPLP1, RPLP2, RPN1, RPP30, RPS10, RPS11, RPS12, RPS13, RPS14, RPS15, RPS15A, RPS16, RPS17, RPS18, RPS19, RPS2, RPS20, RPS21, RPS23, RPS24, RPS25, RPS26, RPS27, RPS27A, RPS28, RPS29, RPS3, RPS3A, RPS4X, RPS5, RPS6, RPS7, RPS8, RPS9, RPSA, RRP1, RRP12, RSL1D1, RSRC1, RSRC2, RTCB, RTRAF, RUVBL1, RUVBL2, S100A11, S100A8, S100A9, SAFB, SARNP, SART3, SEC22B, SEC61A1, SERPINH1, SET, SF3B1, SF3B2, SF3B3, SF3B4, SF3B6, SFPQ, SFXN1, SHMT1, SHMT2, SLC1A5, SLC25A3, SLC25A5, SLC25A6, SLC3A2, SLC7A5, SLIRP, SMARCA5, SND1, SNRNP200, SNRNP27, SNRNP70, SNRPA, SNRPB, SNRPC, SNRPD1, SNRPD2, SNRPD3, SNRPF, SON, SQSTM1, SREK1, SRP14, SRP54, SRP68, SRP9, SRPK1, SRPK2, SRRM2, SRSF1, SRSF10, SRSF11, SRSF2, SRSF3, SRSF5, SRSF6, SRSF7, SRSF9, SSB, SSBP1, SSRP1, STOML2, STRAP, STRBP, SUB1, SURF6, SYNCRIP, TAF15, TAGLN2, TARDBP, TCOF1, TCP1, TECR, TES, TEX10, TFAM, TFB1M, TFRC, THRAP3, TKT, TMSB10, TPI1, TPM3, TRA2B, TRIM28, TRIM33, TRMT112, TSEN2, TSLIG2, TSLIG3B, TSR1, TUBA1B, TUBA1C, TUBA4A, TUBB, TUBB4A, TUBB4B, TUBB6, TUBB8, TUFM, TXN, U2AF1, U2AF2, U2SURP, UBA1, UBA52, UBR4, UBR5, UQCRC1, UQCRC2, UQCRH, USP7, UTP14A, VAPA, VDAC1, VDAC2, VIM, VPS4A, WBP11, XIAP, XRCC5, XRCC6, YBX1, YBX3, YWHAB, YWHAE, YWHAG, YWHAQ, YWHAZ, ZC3H15, ZCCHC8, ZFR, ZNF281, ZNF326, ZNF787, ZRANB2, ZYX
